Gene lists read by software from the paper's tables and supplementary files (Rummagene). Names were converted to human gene symbols, whatever the organism studied; row order is not kept.

Genes (14): CCN2, NANOS1, TEAD2, SOX9, SPIN4, LAMB1, CHMP4C, FHL3, EFNA4, MCAM, EFNB2, MANSC1, PLOD2, SLC12A2
Column: 41419_2025_8117_MOESM1_ESM.docx-3-Gene

Paper: PMC12583741
